Paper: PMC9505130
Source: Rummagene, which extracts columns of genes from supplementary tables. Genes are given as human symbols even where the study used another organism, and not in the table's order.

Column: pharmaceuticals-15-01043.nxml--Isolate_Code
Caption: (MIC) values were determined for the free lycopene and its free formulations, presented in **Table 4**  MIC values of free lycopene and its formulationsF1K17K18K19K20K21K22K23K24K25K26K27K28K29K30K31K32
Genes (10): KRT1 KRT10 KRT14 KRT15 KRT16 KRT3 KRT4 KRT5 KRT7 KRT9

Column: pharmaceuticals-15-01043.nxml--Unnamed_6
Genes (11): KRT17 KRT18 KRT19 KRT20 KRT23 KRT24 KRT25 KRT26 KRT27 KRT31 KRT32
